Gene lists read by software from the paper's tables and supplementary files (Rummagene). Names were converted to human gene symbols, whatever the organism studied; row order is not kept.

Genes (5): PRB3, BAG6, C6orf47, GPANK1, CLIC1
Column: jhk-39-213.nxml--Unnamed_0
Caption: (F=14.02; p=0.0001; Partial ŋ2=0.148), and body mass (F=5.88; p=0.0001; Partial ŋ2=0.068) among the groups (**Table 2**)  Anthropometric characteristics of male handball players in the 2013 World Championship categorized into six groupsG1G2G3G4G5G6

Paper: PMC3916924
